Paper: PMC7026164
Source: Rummagene, which extracts columns of genes from supplementary tables. Genes are given as human symbols even where the study used another organism, and not in the table's order.

Column: 41398_2020_688_MOESM2_ESM.xlsx-Supplementary_table_6-Supplementary_table_6_Gene_analysis_of_associations_with_DC1_and_DC2_using_MAGMA_from_FUMA
Caption: between question responses, we summarised the questionnaire information by conducting a principal component analysis (PCA)**1**  Supplementary Tables
Genes (276): SLC35A1, RAB13, RBBP5, ZNF292, HARBI1, KLF7, TTBK1, ZKSCAN8, FTSJ3, DSTYK, DNMT3A, RP1L1, MRPL33, DEFB136, OR2B2, TAFA5, ZNF568, SPRED2, ARID2, WDR70, GBE1, GSS, MYO1H, CCDC47, UPK3B, DEFB134, GDF5, SANBR, BBIP1, EIF4ENIF1, EBF1, STRADA, RNF185, AGO3, NTRK3, ILDR2, POM121L2, ANKUB1, EOGT, PGBD1, MAP1LC3A, UBAP2L, KIF26A, SCAI, MTMR9, KHDC4, ZPBP2, SMARCD2, FOXP1, PRC1, SHOC2, AMBRA1, RBM6, ASH1L, UBE3B, CSTPP1, UBE2E3, USP34, SIX1, MLF1, PEX6, FAM81A, NPEPPS, IPO7, APOE, SIX6, DGKZ, CD302, FUT2, YWHAH, ZFPM2, PPP1R3B, INPP5J, SEC16B, FUT1, LRP4, FTO, F2, MSTO1, RNF13, GATA4, PINX1, TRPC4AP, TP53INP2, DDX42, EIF6, TFAP2D, SLC17A1, PKLR, TOMM40, XPO1, MAMSTR, HSPB2, SLC17A4, MVK, SCGN, UBA3, LSAMP, CLK2, TPM3, C14orf39, GSDMB, NEGR1, PLA2G3, ERAL1, GDA, TFAP2B, PEX13, SEMA6D, ARHGAP1, FAM167A, OMG, ZNF585B, ATG13, PACSIN3, TWSG1, TAFA4, SCAF11, NCOA6, TOX, PIK3IP1, NIPBL, ATF7-NPFF, MFHAS1, TP53BP2, BCL11B, MEF2D, ZKSCAN4, KATNAL1, SIK2, ISL1, H4C8, DNAJC1, IZUMO1, BTN3A2, SSR2, BDNF, SLC17A2, HAT1, PCDH17, H3C12, AKIRIN2, ITCH, NUP210L, ABT1, RBM5, CACNA1E, RBKS, WDR49, MARCHF7, CDH13, BSN, MAML3, HCN3, H2BC15, NF1, PREX1, BLK, ZCCHC7, PROCA1, ZNF260, CYP46A1, C6orf163, BMAL1, SMIM8, DCDC1, TOX2, EFS, NDUFS1, KCTD10, PSMC5, ZSCAN16, LIMK2, CRTC2, SKIDA1, SACK1E, RALY, DENND4B, MLXIPL, FAM222B, RIMS4, ZSWIM6, FCHSD1, CTNNA2, GGT7, BABAM2, BAZ1B, CRYAB, TRIM38, RASIP1, TBL2, ZNF322, ERI1, FDPS, GATAD2B, ZGRF1, ZRANB1, H2BC5, TMCC2, H2BC13, ZSCAN31, GNB1, ARHGEF2, C9orf57, ZBTB20, CREB3L4, ANKRD12, ZSCAN9, ENO1, HFE, PPCDC, RPS27, BCL7B, TESK2, SACK1C, UQCC1, LTAP1, ANKRD42, MSRA, STRN3, ZNF165, NEK8, DRG1, CADPS, SCAMP5, PIGU, FDFT1, ZSCAN12, EDEM2, MLLT10, CARMIL1, TMEM106B, SUPT6H, WEE2, ME1, MMP24, GOLGA1, RHBDL3, ZNF420, C11orf52, RBFOX1, ZNF827, SLC39A1, GRM5, XKR6, SOX7, PBX3, BTN2A1, ETV5, ATF7, SEMA3F, PDE4B, CHRNB4, SELENOM, MEF2C, TRAF4, CFAP74, BTN1A1, SPHK2, CADM2, PIK3C2B, CAST, AGO1, SLC17A3, MMAB, VRK2, APOC1, MAPKAP1, MYH7B, PDCD4, ZNF585A, DYNLRB1, EXOC4, ZKSCAN3, RIT1, CKAP5

Column: 41398_2020_688_MOESM2_ESM.xlsx-Supplementary_table_6-Unnamed_9
Caption: between question responses, we summarised the questionnaire information by conducting a principal component analysis (PCA)**1**  Supplementary Tables
Genes (281): NEGR1, TBL2, APOE, GBE1, ZNF260, ZNF568, SEMA3F, BBIP1, IPO7, SCGN, MSRA, WDR70, PRC1, MAML3, SSR2, SLC17A2, DYNLRB1, NDUFS1, C14orf39, FAM222B, BABAM2, ERI1, TOX, SMARCD2, MEF2C, CLK2, TRIM38, H4C8, TMEM106B, INPP5J, SLC17A3, BTN1A1, ZNF827, CRYAB, CKAP5, ZBTB20, TOX2, PIK3IP1, BDNF, HARBI1, HFE, PACSIN3, ZSWIM6, RNF185, H2BC5, WDR49, PEX13, NCOA6, KLF7, CACNA1E, GGT7, GOLGA1, LTAP1, PDE4B, RBFOX1, FCHSD1, CHRNB4, ARHGAP1, MLXIPL, TOMM40, TPM3, ZKSCAN4, MAMSTR, PRAG1, BAZ1B, SIX6, PCDH17, MTMR9, TRAF4, MSTO1, C11orf52, KCTD10, NEK8, ARID2, CTNNA2, ANKRD42, SELENOM, MAPKAP1, BSN, RBM5, SLC17A1, SEC16B, NTRK3, AMBRA1, UBE2E3, SCAF11, NPEPPS, GRM5, UQCC1, DRG1, ZNF292, H4C1, ABT1, OMG, PROCA1, SPHK2, CRTC2, RPS27, PGBD1, NUP210L, FTO, STRN3, KHDC4, TRPC4AP, LIMK2, HAT1, TMCC2, ZFPM2, TTBK1, ZNF585A, PLA2G3, C6orf163, ERAL1, ILDR2, MMAB, RIT1, EIF6, SMIM8, FAM81A, SEMA6D, H4C13, ME1, ZGRF1, CADPS, DENND4B, BTN3A2, C9orf57, RNF13, TESK2, LRP4, ARHGEF2, CDH13, RBKS, DSTYK, KATNAL1, H2BC13, TWSG1, PIK3C2B, GDF5, TP53BP2, UBA3, ENO1, CREB3L4, SPRED2, DNAJC1, UPK3B, SCAI, POM121L2, TAFA4, HSPB2, RASIP1, EDEM2, BCL7B, PPP1R3B, EFS, FDFT1, OR2B2, UBAP2L, WEE2, BMAL1, ZCCHC7, ZNF322, AGO3, MARCHF7, ATF7, ZNF585B, ATG13, RP1L1, MRPL33, RALY, CYP46A1, EIF4ENIF1, ZKSCAN8, PEX6, MEF2D, CD302, ZPBP2, GNB1, RIMS4, ZSCAN31, SCAMP5, EOGT, CFAP74, EXOC4, AGO1, HCN3, RHBDL3, NF1, ZNF165, BLK, FDPS, MLLT10, ZNF420, UBE3B, AKIRIN2, ANKRD12, MLF1, TFAP2B, SOX7, XPO1, PBX3, ITCH, ISL1, DDX42, DGKZ, TP53INP2, SACK1C, TFAP2D, GDA, ASH1L, VRK2, FOXP1, SIK2, PSMC5, ZSCAN12, MFHAS1, IZUMO1, F2, CSTPP1, BCL11B, H2BC15, SHOC2, GSDMB, NIPBL, SLC39A1, EBF1, SIX1, PREX1, DEFB136, SLC17A4, RBM6, FUT2, MYO1H, CFAP206, ZSCAN9, XKR6, FAM167A, RAB13, CARMIL1, SACK1E, RBBP5, BTN2A1, MYH7B, PDCD4, SANBR, DCDC1, GATA4, PINX1, KIF26A, ZKSCAN3, STRADA, GATAD2B, USP34, GSS, APOC1, MAP1LC3A, TAFA5, ZSCAN16, PKLR, CADM2, FUT1, SKIDA1, PIGU, MVK, GGNBP2, H3C3, CCDC47, YWHAH, PPCDC, ETV5, SLC35A1, DEFB134, FTSJ3, H3C12, CAST, LSAMP, ANKUB1, SUPT6H, DNMT3A, MMP24, ZRANB1

Column: 41398_2020_688_MOESM2_ESM.xlsx-Supplementary_table_9-Unnamed_1
Caption: between question responses, we summarised the questionnaire information by conducting a principal component analysis (PCA)**1**  Supplementary Tables
Genes (37): BTN3A2, ATXN1, DEFB136, POLR3H, MICB, PIK3IP1, SMIM8, MAMSTR, PTPA, SLC39A1, CCDC171, BTN2A1, BMAL1, TRIM26, LTA, ORMDL3, LIMK2, ZNF322, GSDMB, PBX3, SFI1, KCTD10, FAM167A, H4C8, BTN3A3, DSTYK, ZSCAN16, ZFP57, XKR6, NTN5, IKZF3, MSRA, H2BC11, GATAD2B, CLDN23, NEGR1, CRAT
